Paper: PMC11061611 (part 6 of 10)
Source: Rummagene, which extracts columns of genes from supplementary tables. Genes are given as human symbols even where the study used another organism, and not in the table's order.

Column: cd-23-0857_table_s4_suppst4.xlsx-Myeloid_F1-pM18_FU1_shared_CLEC10A_CD1C_DC
Genes (99): AXL RPL10A RUNX3 RPL14 RPS19 ARL4C RPS14 RPL5 ABI3 CD1A CKLF EEF1B2 RPS3 NRARP RPS2 RPS15 RPS8 RPL11 FCER1A RPS27A TOMM6 GPAT3 HLA-DRB1 FAM110A RPL17 RPS3A APRT NHP2 RPL35 BTF3 CD74 RPL41 PAK1 EIF3L RPS18 CIB1 HLA-DPB1 CLEC10A RPS6 HLA-DRB5 EEF1G RPSA PKIB GSN RPL32 RPL15 COTL1 RPL3 RPL18 TCTN3 RPL27 CTNND1 RPL6 RPL4 NDRG2 ARHGDIB RPL29 RPS23 RPS15A CD1E CD207 RPLP0 RPL19 PLD4 YWHAH RPL22 RPS5 HIC1 HLA-DPA1 GPRIN3 RPS7 RPL8 GDI2 GLIPR1 NME2 SAMHD1 RPS4X SLC38A1 RPS12 RPL18A NACA AVPI1 SPINT2 RPS24 RPL7A RPL26 RPL36A RPL13 C1QBP RPS13 HLA-DRA CORO1A JAML HLA-DQA1 HLA-DQB1 CD1C RPS11 RPL23A CCR6

Column: cd-23-0857_table_s4_suppst4.xlsx-Myeloid_F2-pM1_FU2_shared_proliferation
Genes (98): CDT1 CKAP2L KIF23 NCAPD2 H3C3 RAD51 SPC25 MYBL2 RNASEH2A ASF1B CDCA3 HMGB1 TMPO CDK1 CCNA2 BUB1 CDKN3 FOXM1 SMC4 CDCA5 SAC3D1 GTSE1 TYMS ARHGEF39 RRM2 BUB1B DYNC2I2 HIRIP3 ATAD2 DNAJC9 OIP5 CLSPN CENPK CENPF CCDC34 UBE2C STMN1 KIF4A KIF11 GGH MKI67 ESCO2 ORC6 HMMR FANCI DTYMK H1-3 TUBB PCNA GMNN EXO1 RAD51AP1 H3C2 UHRF1 TCF19 TICRR H2AC12 DTL AURKB CEP55 FEN1 CENPM TUBA1B PCLAF TK1 BIRC5 CKS1B H1-5 SHCBP1 DUT KIF18B ZWINT ANLN H2AZ1 SKA1 HMGB2 CDKN2C TPX2 LIG1 HMGN2 MCM7 CARHSP1 DIAPH3 CDC45 ASPM TOP2A PRC1 NUSAP1 TMEM106C H4C3 H2AZ2 NCAPG KNL1 PKMYT1 ANP32B CENPE KIFC1 UBE2T

Column: cd-23-0857_table_s4_suppst4.xlsx-Myeloid_F2-pM2_FU2_unique_LEF1
Genes (80): CMTM6 PRDX6 CD86 ZNF425 CD80 IKZF4 CALCRL ADAM19 IL7R STEAP1 CYP2S1 MTHFD2 PLEKHA5 DDX6 NR4A3 CNN2 PKIB PTP4A2 MCOLN2 GNAO1 RASAL1 DENND4A ACTN1 TNFRSF18 SLC7A11 PLPP1 HIVEP2 STAM FAM9C OPN3 FAM110A RAB30 GPBP1 AFDN SLC6A9 CD83 CST7 TGFA GPRIN3 ANKRD11 RFTN1 TMEM131 CD58 SLC41A2 CLEC17A ARL6IP5 SERPINB9 HLA-DQB1 DAPP1 TCTN3 DIPK1C ARHGAP5 TRIB1 G3BP2 SLC6A20 ENTPD1 MRC1 CFAP73 HLA-DQA1 IL4I1 ETV3 RALA BCL2L11 HLA-DRA NOPCHAP1 GPR157 CSF2RA LCP1 BCL2L13 SHF SH2D4A MALT1 LEF1 GPR137B STK4 ALCAM TAMALIN AXL GPR183 REL

Column: cd-23-0857_table_s4_suppst4.xlsx-Myeloid_F2-pM3_FU2_unique_MMP12
Genes (95): ETV5 P2RY2 ARHGDIB GIMAP1 C3AR1 LILRB1 CCND3 ANKRD22 MMP12 PRR9 SLC31A1 TRPM2 NOP10 NAIP ACVRL1 PDIA4 P2RY6 CSF1R MKNK1 RAB31 TFPT FCER1G SIRPA CTSC ENPP2 PPM1N PTPN6 GRB2 SLCO1A2 IKBKE GALM ZNF706 PMP22 KCTD12 PRKCD RGS19 GNAI2 CD14 SLC7A7 CMKLR1 ATP6V1F SPI1 NRP1 NDUFV2 SH3PXD2B CCR1 DOK3 NMNAT3 TPCN1 NRG1 SIGLEC12 UCP2 TMEM150B MMP14 KRT31 HS3ST1 CNIH4 CORO1C FKBP15 ATP13A2 AIF1 TYMP TNFSF12 HSP90B1 SDF2L1 LRRC25 PROCR GPR82 SPRED1 OGFR ITGB2 MARCHF1 MRPL52 MPND SUCNR1 ABI3 DOK2 LAIR1 AP2S1 IFNGR1 SDHB CD300A RGL1 CTSH PPIB EFHD2 UBASH3B TGFBI CD300LF PRDM1 CXCL14 PRELID1 VSIR FLVCR2 GIMAP7

Column: cd-23-0857_table_s4_suppst4.xlsx-Myeloid_F2-pM4_FU2_shared_cDC2
Genes (100): RPS3A RPL10A FCN1 S100A4 RPL30 SH3BGRL3 RPS18 RPL18A RPL19 NRARP ARID5A CX3CR1 CLEC10A MYD88 RPS16 RPL15 RPL8 RPL21 AMPD2 RPL28 CREM RPL35 KLF4 RPL13 PYCARD RPS9 APRT RUNX3 RPS14 CDC42EP2 EMP3 PRELID1 MAT2A PFDN5 RACK1 FOSL2 RPL18 RPL10 SNAI1 ATP5MC2 RPS12 H3-3A RPL36A RPL32 PGLS ATP1B3 RPL35A RPS6 RPS15A RPL6 TSPO C1orf162 AVPI1 EEF1D RPL34 METRNL RGS2 RPL29 CKS2 RPL27 LST1 RPS23 RPL41 MCL1 COMMD6 CORO1A RPS24 RPL26 LAMTOR4 RPS8 RPS25 YBX3 RASSF5 INSIG1 RPS3 UBA52 NACA HSPE1 CEBPD TGIF1 SERPINA1 SERP1 PPIF FAU RPS19 GABARAP RILPL2 BTF3 RPS7 RPS13 CHMP1B AIF1 RPS15 GZF1 RPL24 EIF3K RPL39 EZR RPL23A RPL11

Column: cd-23-0857_table_s4_suppst4.xlsx-Myeloid_F2-pM5_FU2_unique_basophils
Genes (81): UTS2 AK7 ITK GFRA3 GRAMD2B RET PRPH LAT LEO1 TPSD1 HPGDS ARMH1 FKBP10 OCIAD2 EDEM2 CTSW KRT79 KRT72 SIL1 RHOBTB3 CMA1 DRD2 TMED6 ITGA2B CPXM1 COCH ST8SIA6 ADCYAP1 SCN7A SH2D2A KRT1 TTLL7 KCNH2 NDFIP2 TPSB2 BACE2 CCL1 TPSAB1 RRAD LAPTM4B EXD3 ESYT3 AADAT NUDT14 IL9R NSMCE1 GMPR IL26 GJA5 SLC26A2 CD38 PRSS57 CPA3 NUCB2 ARSK LYPD6 CD82 LTC4S EMID1 HACD1 SSTR2 HPGD SLC12A8 ACSL4 ALDH1A1 YIPF7 H2AC4 SERPINE2 PLPP1 HDC INSYN1 ITM2A TNFRSF9 PRG2 LRRC2 CTSG IL5 KCNIP3 RAC2 GATA2 NTRK1

Column: cd-23-0857_table_s4_suppst4.xlsx-Myeloid_F2-contaminant
Genes (64): CDC42EP1 NQO1 ECSCR NT5E NPHS1 CYP1B1 SPINK6 PRRX1 CCL13 GPX3 COL22A1 TXNDC2 KLK1 SLC28A3 GH1 DIXDC1 CXCL5 MAP3K9 TAF7L SHOX2 SPARC SLITRK4 TMPRSS9 EFR3B NDRG2 ZBTB12 TMEM132A MYEOV NPTXR ANPEP CEACAM16 IL19 MAMSTR NCF2 PPBP ASPHD1 SCG5 GREM1 OCSTAMP ECM1 HOPX SDC2 CAVIN4 POPDC3 RAI14 TMEFF1 PDLIM4 DKK2 COL6A1 MMP9 CFAP53 TRPV4 KCNS1 CLEC5A SPP1 RNASE1 CLEC19A FBP1 CFAP157 PF4 CA12 ME1 GPR68 SACK1H

Column: cd-23-0857_table_s4_suppst4.xlsx-Myeloid_F2-contaminant_1
Genes (68): RTN4R KCNJ5 ZFYVE26 DCSTAMP NCEH1 DENND2B ITGA11 STEAP3 AICDA IFI6 PMFBP1 DNASE2B ANKRD66 ALK PPARG COPRS ACOT4 ME3 TROAP CD36 ANKRD29 MRAS MSR1 RGCC APOC2 SH2D4B CYP27A1 KCNN3 SLC1A3 CARNS1 GM2A CSTB APOC1 FABP4 TREM2 CNIH3 DBI COX20 FABP5 LRRC73 GBP6 LRRC39 FTL CHCHD6 RUNDC3B HSD11B2 PLPP3 NDUFB9 CHI3L1 MME EPAS1 KEL PKD2L1 FDX1 ABCB5 CALM3 CHIT1 RHBDL1 TM4SF19 FAIM NMRK2 TAFA3 B3GNT6 CRTAM NTAN1 LPL CPNE9 KIAA0930

Column: cd-23-0857_table_s4_suppst4.xlsx-Myeloid_F2-pM8_FU2_shared_pDC
Genes (98): KRT5 WNT10A PLP2 ST6GALNAC4 MMP23B PTPRS TLCD1 SHD LIME1 SLC7A5 SMPD3 JCHAIN INSYN2A SLA2 FUZ SOX4 SCAMP5 PTCRA AEBP1 NIBAN3 LILRA4 MAN1A1 EGLN3 SLC32A1 SEC61B TLR9 ARID3A IL3RA NECTIN1 FLNB SCN9A GZMB SPON2 P2RX2 SEL1L3 PHEX PLXNA4 EZR TRAF4 CLEC4C SLC15A4 RAB11FIP1 C12orf75 DERL3 SELL CSF2RB TCF4 BIK GAS6 ZFAT NPTX2 PPP1R14B PROC PLD4 SPIB ITM2C LDLRAD4 SLC12A3 SLC35F3 DRD4 INPP4A LTK CXCR3 PMEPA1 AZIN2 CHAF1A TSPAN13 MZB1 FHIP1A IGLON5 FCHSD2 CUX2 FBLN7 CARD11 VASH2 CDH1 FXYD2 CLIC3 UGCG ANKRD11 IRF4 FAAH2 ACTN4 RUBCN BCL11A EPHA2 SCT LRRC26 SERPINF1 MAP1A IRF7 APP CCDC50 TCL1A PACSIN1 NEK8 GRAMD1B KCNK10

Column: cd-23-0857_table_s4_suppst4.xlsx-Myeloid_F2-pM9_FU2_shared_CLEC9A_XCR1_DC
Genes (89): VAC14 PPM1J SEPHS2 MZT2A CST3 CD74 NAAA MMP21 HLA-DOB ASAP1 HLA-DQB1 CDK2AP1 CLEC1A DNASE1L3 CYB5R3 OSBP2 TACSTD2 CNGB3 FBXO27 C1orf21 CLNK VCAM1 SNX22 FCRL6 SERPINF2 SLC24A4 HDAC9 PPT1 AIM2 PREX2 NAPSA CDK2AP2 PLCD1 HLA-DPB1 MPEG1 NEGR1 MGAM2 CLEC9A WDFY4 CPVL NFATC2 ALOX15 SNX3 EHF HLA-DPA1 HTR3A CLEC14A SUSD3 RAB32 DBN1 SOX7 KLHL32 CLCN4 CRIP3 CCDC126 CPNE3 LGALS2 CCND1 PPY CAMK2D HLA-DRB1 BATF3 LIMD2 IRF8 SAXO2 SDK1 ENSA HLA-DRB5 RAB7B GPR31 PPP1R3G MYEF2 CDH2 NCALD EEF1B2 SHTN1 CADM1 RIPK4 C1orf54 XCR1 ENPP1 TMEM14A RUBCNL FKBP1B ASB2 KCNK15 TAP1 G3BP2 THRB

Column: cd-23-0857_table_s4_suppst4.xlsx-Myeloid_F2-pM10_FU2_shared_neutrophil
Genes (82): ADM IFITM2 FPR2 NFE2 LCP2 YPEL3 LIMK2 SLC25A37 MSRB1 MME S100A9 DDX60L MX2 PLEK STEAP4 XPO6 KLF2 IRF1 S100P ZFP36 H2AC6 RNF24 FCGR2A RGL4 G0S2 FPR1 MXD1 FFAR2 IVNS1ABP PROK2 CXCR1 BATF2 ALPL RESF1 BCL6 IFITM1 AQP9 CDA HCAR2 CMTM2 SMCHD1 RHOH MNDA RIPOR2 CXCL8 ACSL1 CYP4F3 KCNJ2 IFIT2 KATNBL1 DGAT2 TREM1 CSF3R TMEM154 OSM EVI2B FCGR3B TAGAP IL1R2 PDE4B TRIB1 HCAR3 LRG1 TMEM71 TNFRSF10C NAMPT CASS4 SELL LRRK2 VPS9D1 SOCS3 TRIM25 GCA CXCR2 S100A12 MGAM KCNJ15 KRT23 ADGRG3 SORL1 VNN2 S100A8

Column: cd-23-0857_table_s4_suppst4.xlsx-Myeloid_F2-pM11_FU2_unique
Genes (78): PPP1R13L CKB MYT1 CPEB2 BIRC3 TVP23A PTK2B BNIP5 NCK2 CCL19 YWHAQ FILIP1L TRAFD1 TRIM28 GNG8 KDM2B SCN11A RAB9A ENTPD2 SP6 IL12B SNN TNFAIP2 GXYLT2 BNIP3 KIF3B TMEM139 HMGCS1 NIPAL1 CCR7 ITGB8 MTHFD2 GRTP1 UBD HYCC1 FOXP1 IRF6 SOX5 CCL22 FNBP1 TCFL5 XKR4 RAB8B SINHCAF TMEM268 SERPINB7 ETV3 ADIRF RCAN2 CITED4 EEF1A2 GUCY1B1 CGN CHAC1 HHLA2 ZBTB38 TMEM120A PPP1R14C CD200 STAT5A BMP8A SOCS2 PTGER4 ANKMY2 CEP135 PIM1 HILPDA ISLR SOX6 ZBTB10 SLCO5A1 ETV3L PPM1N PERP DLL4 LRRFIP2 MAPT RAB23

Column: cd-23-0857_table_s4_suppst4.xlsx-Myeloid_F2-contaminant_2
Genes (92): GSN TLR10 DENND5B MMP13 PPP1R1A FDFT1 ENHO CYFIP2 DLGAP1 NCOR2 LTB MYL12A CORO1A AFF3 ADGRE3 MFAP3L CDH17 PARM1 CCR6 PSTPIP2 ACOX1 DNAJC5B PDGFRB SUSD3 PYDC1 CTNND1 PPM1J HIC1 SLC38A1 FAM110A HSH2D ASIC1 FHL2 FBXO2 SYT2 FA2H SLA2 COTL1 COMMD6 IL22RA2 TPM2 SRSF7 PALLD JAML SPINT2 PAK1 ITGAE CD6 FBXL7 LSR KALRN S100B AAAS GJA1 TMEM14C ESYT1 FHL1 SPNS3 PTMS FSD1 ACTG1 CD3E ADGRG5 CD52 PKIB SLFN13 CEACAM8 FXYD7 LPO MYO1B CD300LG MYL9 ARL14EP ATP8A1 KCNMB1 ASB2 PLD4 ALDH1B1 GNGT2 IGFBP6 CIB3 RP1 UFC1 PASK NAPSA ATP10A INPP5B BCL7C NFATC4 GALNT8 PIK3R6 DLG3

Column: cd-23-0857_table_s4_suppst4.xlsx-Myeloid_F2-pM13_FU2_shared_IL1
Genes (97): OLR1 COXFA4L3 SRGN CCL3 NBPF19 IL1B RIPK2 NUMB NFKB1 TIMP1 IER3 WTAP AQP9 NINJ1 SLC11A1 IRAK2 TNIP1 RAPGEF2 CCL4 TNF TGM2 SLC39A8 DNAAF1 CCL20 ITGA5 ALDOA PNRC1 FLT1 BCAT1 BCL2A1 INHBA ANXA5 ATP2B1 DRAM1 MFSD2A PTPN12 FLNA SLC16A10 SLC43A2 CD44 PLAUR CXCL3 C1orf122 EHD1 NFE2L2 CXCL8 FTH1 HS3ST3B1 PID1 SPHK1 SLC2A3 DSE IL1R1 VCAN ZFYVE16 GK CCRL2 ANPEP TREM1 PTGS2 GPR84 ETS2 RNF144B MAP3K20 TNIP3 ACSL1 SDC4 EREG PDE4DIP SERPINB9 SLC25A37 IL1RN SDC2 CEMIP KYNU UPP1 SOD2 CCL3L1 BEST1 AK4 BACH1 IL1A ATP13A3 TRAF1 MTF1 CCL4L2 FNDC3B DENND5A ABL2 HIF1A TNFAIP6 TLR2 TNFRSF1B ACOD1 CFLAR SAMTOR F3

Column: cd-23-0857_table_s4_suppst4.xlsx-Myeloid_F2-pM14_FU2_unique_ISG
Genes (82): GRIP2 OASL ETV7 PSMB9 PARP9 DEFB1 PARP12 IFITM1 IFIT2 SCIN EPSTI1 USP18 OAS3 IFI44 NMI UBE2L6 VAMP5 SERPINI1 CD40LG LY6E APOBEC3G CMPK2 ZBP1 TNFSF13B GBP1 MX1 TGM1 CCL7 RTP4 ZNF385D TRIM22 IFIT1 GBP4 PNPT1 TNFSF10 MX2 CD3G IFI44L SAMD9L SP110 HERC5 ISG15 KCTD14 GIMAP4 DYNLT1 CASP1 OAS1 DTX3L EIF2AK2 KIR2DL4 GHRH FCGBP STAT1 PARP10 ITGA2 OAS2 IFITM3 STARD6 PML CCL8 CXCL10 RSAD2 IFI35 SAMD9 IRF7 XAF1 IFIT3 NT5C3A IFI6 ISG20 ANGPT4 IL21 RNF213 TTYH1 IL27 IFIH1 KLRB1 APOL6 IFI16 RIGI PARP14 GCH1

Column: cd-23-0857_table_s4_suppst4.xlsx-Myeloid_F2-contaminant_3
Genes (82): RGMB MCM6 MDGA1 MCM2 SLC7A1 WDR62 PCDHGB5 IPO9 GPR25 MAD2L1 TMEM178B FCRL5 FUT8 SOX9 CPNE7 TIMELESS ZGRF1 MMS22L CDC25A IL2RB PVRIG IRS1 CTPS1 MYCBP2 MTHFD1 TONSL DUSP29 CD19 ZYG11A MCM4 CHEK1 DZIP1 EZH2 POLQ CNR1 POF1B PYCR1 PAX5 TNFRSF13B FCRLA PLCG1 CDC45 MCM3 STARD9 MYC UHRF1 MDN1 KIF14 WDR76 CR2 SMARCA2 MCMDC2 DMRT2 TCOF1 FCRL4 GPAM SKP2 KLHL23 CACNA1E KCNQ5 RAD54L FAM111B SLC16A14 ZNF793 OGN SLC1A1 XRCC2 PSAT1 CAMK4 PRKDC DTX1 CDCA7 DHFR PFAS MARK1 EPRS1 BRCA1 NAP1L3 HJURP AMER2 SUSD2 PAICS

Column: cd-23-0857_table_s4_suppst4.xlsx-Myeloid_F2-contaminant_4
Genes (64): FUT9 CD3D FAM177B SYNE2 GOLGA7B PGC EOMES RORA HTR6 CCR4 CD3E ANK1 SLC23A1 FOXP3 CTLA4 KLRK1 SAMD3 MYO18B REG3A SARDH LARGE2 SMKR1 CD96 NMU PABPN1L SH2D1A GZMH CD28 BEAN1 GZMA CD8B SEPTIN1 PTPRCAP CD27 IL23R TIGIT CD3G TEX29 ETS1 PDZD4 GZMK RASGRP1 IL32 TSPAN5 IL2RB LCK SPOCK2 OCIAD2 CXCR6 ZAP70 ICOS SIRPG GZMM FILIP1 NLRC3 GATA3 UBASH3A CD2 CD7 TRAT1 CENPE NELL2 DSN1 DNAH8

Column: cd-23-0857_table_s4_suppst4.xlsx-Myeloid_F2-pM17_FU2_shared_CXCL9_mono_macs
Genes (95): SLAMF7 CLEC4E PILRA SCARB2 CTSD CAPG ATP6V0E1 FTL GLUL HSD11B1 AIFM2 IL32 CD63 PLAAT4 LAMP1 TMEM176A LYZ SDHD CTSZ LILRA6 GBA1 MT1G TCN2 IFI27 TNS3 FAM20A APOC1 ATOX1 AGTRAP APOE LHFPL2 DRAM1 CCL18 IL18BP C2 LILRB4 LRPAP1 VAMP5 CTSB TNFSF13B B2M CD68 PLPP3 SQOR CD81 GADD45G TMEM176B APOL3 SLAMF8 IL7R OLFML2B C1QB PLD3 PLA2G7 HLA-E PSME2 RARRES1 CTSL CTSC MPP1 STAT1 ACP2 LGMN PRDX1 BRI3 CXCL9 TNFSF13 OSCAR C11orf52 PLPPR3 DNASE2 SERPING1 CREG1 ACE IL15RA SNX10 IFI30 GLMP TMEM138 LGALS3 FCER1G NR1H3 HLA-A CORIN KCNMA1 SLC31A2 CD163 SEMA3A MT1H NUPR1 ATP6V0C GRINA CTSS TSPAN4 ACP5

Column: cd-23-0857_table_s4_suppst4.xlsx-Myeloid_F2-pM18_FU2_shared_mast
Genes (95): COL18A1 RAB37 LAT CADPS CAVIN2 RAC2 SERP2 GALC TMEM233 ENPP3 TPSB2 JUN TSPYL2 EPB41L1 MLPH STXBP6 NR4A1 TESPA1 BMP2K SMYD3 MITF MYADM EGR1 TPSAB1 ARHGEF6 NFKBIZ RAB44 LYL1 LAPTM4A SVOPL CD69 WASHC1 RHEX GATA2 IL33R CLU CALB2 FOS ANXA1 EFNB2 PTGS1 MEIS2 LAX1 SLC45A3 GRAP2 VWA5A HPGDS ABCC4 GCSAML SLC18A2 RGS13 ATP6V0A2 SOX13 SKAP1 CPA3 HS6ST1 SYTL2 TNIK KLRG1 LTC4S HDC SIGLEC8 RSRP1 IDS BTK SIGLEC6 RAB27B BTG2 ACSL4 INTS6 SLC24A3 ANKRD28 MAOB CNRIP1 PPP1R15A DLC1 LIF IL1RAPL1 MAST4 AGAP1 PBX1 TSC22D2 MS4A2 PALM2AKAP2 FER KIAA1549 ADRB2 LMNA HEG1 FOSB KIT BACE2 ALS2 TPSD1 CD82

Column: cd-23-0857_table_s4_suppst4.xlsx-Myeloid_F2-pM19_FU2_shared_C1Q_macs
Genes (99): RCAN1 LIPA CD209 OLFML3 ADA2 TMEM26 RNASE6 SLC7A8 IGF1 ADAP2 CD68 ADAM28 PSAP KIF1B MAF ITM2B FGL2 RNF130 TPRA1 ABHD12 SLC40A1 CHMP1B LILRB5 SASH1 TNFAIP3 NCF4 MGST2 ATP1B1 GLA ARMCX1 APOE SCPEP1 OTUD1 GRN C1QB CREG1 EPHX1 QPRT DUSP2 GLMP FUCA1 C2 ASAH1 ADAMDEC1 MAFF ZNF331 PLD3 ME1 DAB2 HLA-DMB SGPL1 GATM PLTP MAN2B1 NRP1 TIMP2 CD163L1 A2M SELENOP ZDHHC14 GPR34 NPC2 PXDC1 CTSC CTSA MRC2 ABCC5 TMEM37 GNPDA1 CCDC152 MGAT4A FOLR2 C1QA LGMN SLCO2B1 SERPINF1 GAL3ST4 GAA FCGRT ITGA9 TMEM176B MS4A4A STAB1 MS4A7 GNPTG CFD PNRC1 C11orf96 HLA-DMA GPNMB MS4A6A LACC1 ATP6V0D2 ITGB5 HEXA C1QC AKR1B1 RNASET2 SDC3

Column: cd-23-0857_table_s4_suppst4.xlsx-Myeloid_F2-pM20_FU2_shared_mregDC
Genes (99): SYNPO2 L3MBTL4 ZC3H7B PLEKHG1 PLAAT3 RASSF4 EBI3 BMAL2 CLIC2 EEF1A1 SINHCAF MARCKS SYNGR2 AOC1 RAMP1 TSPAN33 GCSAM CRLF2 TRAFD1 NMRK1 ZFPM2 ERICH1 S1PR1 KDM2B CYB5A DUSP5 NCCRP1 RHOF TXN CCL22 TMSB10 SYNPO NUB1 ALDH2 CERS6 ACTB ADORA2A NDE1 MAPK11 CCDC28B SLC6A12 CEP350 TNFRSF11A TUBB2A PSD3 PRRG4 LSP1 KIF2A MYO1G TRADD OSTF1 TUBB6 KCNN1 BASP1 FSCN1 AUTS2 CRIP1 RPS27L MGLL MARCKSL1 SLC22A23 FLT3 CCL19 INSM1 CDKN1A BACC1 IDO1 TRIP10 ANXA6 SOCS2 CD200 LAD1 CD70 HMSD PRAME DAPP1 SIAH2 STK4 LIMCH1 IL15 ANXA3 TUBA1C RELB CCL17 IL32 SNX11 BIRC3 GRSF1 GRAMD1A LY75 CSF2RA TOMM34 ACHE CCR7 LAMP3 ANKRD33B SLCO5A1 TBC1D4 BCL2L14

Column: cd-23-0857_table_s4_suppst4.xlsx-Myeloid_F2-pM21_FU2_unique
Genes (85): CYFIP1 P2RY11 MT2A GGACT EFR3B OPLAH BTBD8 IFT122 TALDO1 HPCAL1 LGALS1 ACOT13 LRP1 SPP1 HM13 RNF157 FABP3 GRN CES1 MT1E CMBL FAM20C GCHFR NFIC NDUFA3 TPRG1 CAPG VAT1 PDLIM7 DNAAF11 TIMP2 TNFSF13 SMAD6 HTRA1 ADAM9 WDR31 CADM1 ASAH1 LIPT2 MT1M CLDND2 ATP5ME PIR B3GNT8 MGST3 TDRD9 MT1A FUCA2 ABLIM2 SRCIN1 NPC2 OTOA TSNAXIP1 TREM2 GALM H2AC17 ACAD10 DNAJC6 CD9 MGST1 PYGL ELOB PRSS21 TBC1D2 CD63 FFAR4 CYP27A1 MSR1 LIPA TBX6 MT1F MT1G GPNMB ZFP36L2 MYORG LGMN ADAM15 CTSD FAH AFAP1L1 MT1X PCDHGC3 CTSA SDS DYNLL2

Column: cd-23-0857_table_s4_suppst4.xlsx-Myeloid_normal-pM1_N
Genes (100): ACTB EEF1G ARPC2 PFN1 RPL23A CD74 HLA-DPA1 EEF1B2 NAPSA CYP2S1 ZYX RPL35 RALA RPLP2 ACTN1 UBA52 RPL15 RPS12 RPS8 RPS3 CPVL RPS6 CD1C ARPC1B TAGLN2 CFL1 HLA-DQB1 ACTG1 LSP1 RPL28 RPL6 RPL19 RPL26 LGALS2 RPS21 ACTR3 RPS14 RPL10A PPA1 RPS18 RPS13 SEPTIN6 TMSB4X RPS5 GSN RPS15A CNN2 COTL1 ASB2 RPL29 RPL18A RACK1 HLA-DQA2 METRNL RAB11FIP1 SUB1 RPS2 HLA-DPB1 MYH9 SAMHD1 RPS4X PABPC1 MACROH2A1 NRARP RPS15 RPL7A RPL27A SNX3 HLA-DRB5 SPINT2 MYL12A RPS23 NME2 RPS19 RPS24 RPSA GDI2 RPS3A RPL32 RPLP0 HLA-DRA CORO1A RPL10 RPL8 ARL4C RPL27 GPAT3 EZR RPL3 SERPINB9 PKIB RPS7 RPL13 CDK2AP1 RPS16 TMSB10 LCP1 RPL41 RPS11 RPL4

Column: cd-23-0857_table_s4_suppst4.xlsx-Myeloid_normal-pM2_N
Genes (95): CDA PLAUR LILRB2 GCH1 S100A12 CCL3 EREG TSPO OLR1 MEFV MXD1 ACOD1 FGR STX11 SLC25A37 CASP1 CLEC4E CSTA TIMP1 CARD16 C19orf38 ISG15 IFITM3 CXCL2 CD300E CXCL8 IER3 MNDA RILPL2 FCAR TNF AQP9 ATP13A3 LTA4H TNFAIP2 SNX10 PNRC1 CCRL2 NCF2 LILRA2 FTH1 RETN HCST SERPINA1 FOLR3 ACSL1 DNAAF1 CCL4 S100A8 STXBP2 BCL2A1 IFITM2 MCEMP1 ATP2B1 C5AR1 NAMPT SORL1 CCL20 SOD2 S100A4 S100A11 H3-3A WTAP LST1 EHD1 VCAN DENND5A ISG20 FCGR3A FPR2 FPR1 IL1RN S100A9 TNFRSF1B TREM1 PILRA G0S2 CFLAR CDC42EP2 CXCL3 NRGN LILRA5 IL1A FCN1 NLRP3 CSF3R S100A6 IL1B AP1S2 PDE4B SLC11A1 PLEK TNFAIP6 APOBEC3A PPIF

Column: cd-23-0857_table_s4_suppst4.xlsx-Myeloid_normal-pM3_N
Genes (62): BNC2 RFX2 PDE8A NFAT5 ERCC1 MAML3 SORBS1 CCSER1 ZHX2 EXT1 ZSWIM6 DIP2C EXOC6B BABAM2 PMF1 ANKRD28 CCDC200 FBXO11 TNIK ARHGAP15 MAPK6 RAPGEF2 PALM2AKAP2 RFX3 AGPAT4 ZNF704 HOMER1 BRAF DENND4A KCNQ1 SEMA4A ZBTB20 C5orf58 DHFR KANSL1L ELOVL7 SLC24A3 IMMP2L DYRK1A FER SIK3 DNAI2 DIPK1A ARL15 GSE1 PRKCE FAM107B SMYD3 RAD51B SYN3 B4GALT5 NFE2L3 TTC28 SLC26A3 RASGEF1B LRMDA PDE4C BTBD9 TRIO TEX14 SLC10A1 LINGO1

Column: cd-23-0857_table_s4_suppst4.xlsx-Myeloid_normal-pM4_N
Genes (99): ATAD2 GINS2 SPC25 H4C3 HMGB1 MCM10 POLQ NCAPH CENPK TUBA1B MKI67 CEP55 TMPO SHCBP1 PHF19 CIP2A KIF24 LIG1 BUB1 TPX2 CARHSP1 PKMYT1 MCM2 DYNC2I2 TOP2A RPA3 ORC6 GTSE1 PRC1 CENPX CCNB2 CENPM RAD51 TUBB CDT1 PCNA CDCA8 BIRC5 CDC20 CDCA3 DTYMK KNL1 TYMS IDH2 UBE2C DTL UHRF1 CLSPN CDC45 NUSAP1 SIVA1 KIF23 CCNA2 CDKN3 KIFC1 RAD54L FEN1 ANLN NCAPG DUT CENPU MCM7 NDC80 KIF11 PLK1 ERCC6L CENPF CKS1B HMGN2 RRM1 H2AZ1 FOXM1 CDK1 DLGAP5 HELLS ASF1B CDCA5 NCAPD2 TMEM106C ASPM CDC25A UBE2T MYBL2 CKAP2L MAD2L1 RRM2 H1-5 MCM4 ZWINT H3C2 GGH HJURP PCLAF HMGB2 TK1 STMN1 AURKB E2F2 TCF19

Column: cd-23-0857_table_s4_suppst4.xlsx-Myeloid_normal-pM5_N
Genes (100): SLC7A7 CTSC ASAH1 ABHD12 C1QA LAPTM5 PLTP CD68 LACC1 RNASET2 APOE CTSZ ACP5 CTSD NRP1 CD209 TMEM176B ITGB5 ATP6AP2 PRDX1 CTSB STAB1 HEXA ITM2B CD81 PLA2G7 CTSA LAMP2 RNASE6 IGSF6 LGALS3 ATP6V1F CD163 AKR1A1 SAT1 DNASE1L3 FTL PSAP NPC2 BRI3 SCARB2 DNPH1 ME1 CD63 BCAP31 SELENOP LILRB4 SERPING1 SCPEP1 TIMP2 CREG1 SH3PXD2B CD36 ATP6V0D2 IGF1 APOC1 ADAMDEC1 FCER1G HLA-DMA C1QB GLMP CYBA C1QC GAA DAB2 VSIG4 CMKLR1 MAF CTSS CSF1R LAIR1 A2M SLC7A8 MS4A7 RNF130 MS4A4A MSR1 LGALS3BP LAMP1 HEXB LILRB5 C2 TMEM37 CTSL AKR1B1 GNPDA1 PLD3 ATP6V0C LGMN GRN FCGRT CD14 FGL2 TYROBP HLA-DMB MMP14 TMEM176A ACP2 LIPA CHCHD10

Column: cd-23-0857_table_s4_suppst4.xlsx-Myeloid_normal-pM6_N
Genes (94): KCNN1 CACNA1B RAP1B STK4 CCL22 CXCR4 IDO1 SYNGR2 MARCKS LY75 IL15 NUB1 ADORA2A MARCKSL1 CYRIA ISCU KDM2B CERS6 PSD3 BIRC3 KIF2A DAPP1 CD83 RAB8B SEC61B GPR157 CLIC2 NIBAN1 RDX FSCN1 MMP7 DUSP5 TRIP10 RASSF4 TBC1D4 NCCRP1 KYNU SYNPO CRIP1 RAB30 MAP3K14 CYTIP NGF IL7R ARHGAP22 LAD1 PLEKHA5 LIMCH1 BCL2L14 TXN PLEKHG1 CCL19 RAB9A SLCO5A1 TBC1D8 CDKN1A NRP2 CSF2RA LAMP3 JAK1 EBI3 UBD NEFH MREG SLC7A11 MYO1G TRADD SINHCAF TRAFD1 TWIST1 CCDC50 CD200 DSG2 INSM1 ENTHD1 GPR137B ARAP2 CDYL2 CCR7 FSD1L TRAF1 NDE1 POGLUT1 CKB PTPN1 ANKRD33B MGLL GRAMD1A TSPAN33 CHST7 ACHE BASP1 CD80 TFPI

Column: cd-23-0857_table_s4_suppst4.xlsx-Myeloid_normal-pM7_N
Genes (97): ARHGEF6 NFKBIZ PPP1R10 RHEX DNAJA1 CADPS RAC2 CD82 CD44 HPGDS MYADM BACE2 RSRP1 SLC2A3 HSP90AB1 TENT5A NFKBIA GADD45B ATP6V0A2 CLU IL33R SIGLEC6 JUN LAX1 TPSD1 CD9 MAOB LAPTM4A EGR1 FOSB BMP2K RHOBTB3 RAB27B LMO4 BTG2 RGS13 HPGD SLC45A3 AHR SOCS1 PRKX STX3 SERTAD1 TIMP3 DDX5 SLC24A3 UBB CALB2 AHNAK LAT HEG1 ADRB2 PTGS1 LMNA DNAJB1 GATA2 GALC VIM NR4A1 IDS CD69 CNRIP1 DUSP6 DDX3X C12orf57 KIT HSPA8 HSPA1B LIF ACSL4 HS6ST1 NFKBID TPSB2 ALOX5 CSF1 HDC STXBP6 DLC1 MLPH TSC22D2 ANXA1 TSPYL2 MS4A2 SLC18A2 BHLHE40 HSPA1A TESPA1 EIF5 TPSAB1 CPA3 ELL2 LTC4S PPP1R15A VWA5A HNRNPA2B1 PRNP LEO1

Column: cd-23-0857_table_s4_suppst4.xlsx-Myeloid_normal-pM8_N
Genes (65): TMEM119 CR2 CARD14 GPNMB ADAM11 TMCO2 ANTXR1 VNN1 SCARB1 ADAM23 PLA2G2D PASK QPRT IGFBP2 SPARC SLIT2 SLC22A23 PTPRF FBN2 KEL CETP HSF4 RARRES2 WNT5B SEMA3A SDC3 KLHDC8B DMRTA2 PRAME CR1 TDRP KIAA1217 SULT1C2 RAB6B DDR2 TIMD4 NAV2 KIF16B MYO5B FBLIM1 TMEM86A COL6A1 PTGDS RAB42 RBP5 TAS2R39 MMP9 RAMP1 PDE6G RARRES1 COL6A2 ABCA6 LRRC39 CCL18 HS3ST3A1 KCNJ10 SLC40A1 CCDC39 ENPP2 SGSH FUCA1 NSUN3 SMPDL3A SNCAIP MARVELD2

Column: cd-23-0857_table_s4_suppst4.xlsx-Myeloid_normal-pM9_N
Genes (87): KCNJ8 LRRC74B CACNA1A KIF12 CHGA KIF1A KLK11 SRRM5 PCBP4 ANK3 TARM1 TSPEAR ARNT2 SAMD5 KIF5C EFNA5 RTBDN GATA4 RIMS2 MEX3A SPOCD1 AMBP CPE ABCC8 MYRF CLIP3 SCG3 TUSC3 NEUROD1 TMEM61 VWA5B2 AGAP5 KCNJ3 CPLX2 IL17D BAIAP3 WFDC2 APOC2 SST MS4A8 PPL RUNDC3A SOX9 ERLN SFRP1 CRACDL CRYGN ASS1 PTPRF ST8SIA5 MATN2 IGFBP5 SLC38A3 UGT8 PPP1R1A CALY KLHDC9 TTR SCG5 RAB26 CAMK2B FOXA2 PCSK1N NKX6-3 TMEM86B GP1BB CSRNP3 KCNK16 B4GALNT3 CTXN1 WFS1 PLCXD2 EVA1A CCN2 MAPK8IP2 SCGN CFAP276 FBP1 HPCA SEZ6L2 ESRP1 NOVA1 LY6H CA4 MDK TSHZ2 FGF14

Column: cd-23-0857_table_s4_suppst4.xlsx-NK_B-pNK1_B_shared_MHCII
Genes (82): UCP2 FA2H HLA-DRB1 COX6C ISG20 EPSTI1 ATP5MC2 PSME1 HLA-DMB IFI44L ANGPT2 LYAR YWHAQ EVL RPLP0 AIRE HNRNPA1 OSCP1 PLEK RPS10 LGR4 ERICH6 RTP4 BFSP2 CD2 RACK1 CD74 TMSB10 CLEC2B TYMP PSMB10 MRPL23 ADRA2A LY6E HLA-DMA HLA-DRB5 OXA1L SOX5 RPL28 HMSD ANXA5 RPS15 IFITM1 GIMAP4 VIM IDH2 SERPINB1 SLC9A7 HLA-DPA1 OAS1 LIME1 LDHB ACTG1 ARHGDIB IFI6 COTL1 LGALS1 PSMB8 LAG3 GBP1 NPAS1 APOBEC3G HLA-DQA1 GIMAP7 ANXA1 HLA-DQB1 CCL5 RPL41 HLA-DPB1 OASL CNN2 APOBEC3H HLA-A OMG PINLYP HLA-DRA RNF213 CDA GZMB GBP5 PIP5KL1 FRRS1L

Column: cd-23-0857_table_s4_suppst4.xlsx-NK_B-pNK2_B_shared
Genes (100): EZR ENTPD1 ZFP36 PDE7A GSPT1 FBXO34 AUTS2 SLC1A4 G3BP2 PLCG2 ARHGAP9 FOSL2 STK17B ZDBF2 ATP1B3 SCX PHYKPL GRAMD2B MYH9 JMY GPRIN3 PDE4A PREX1 STAT3 LDLRAD4 PFKFB3 METRNL IL2RB IRF4 DLL1 PITPNC1 CXCL16 EEF2 RANBP2 CEMIP2 TESC S1PR3 CAMK4 FTH1 TOX2 STAM LAYN CD160 NR4A3 SFPQ PDE4B TCF7 SLA2 PRKX PIK3R1 TRIM28 AKAP13 PLK2 KRT86 GEM SEPTIN6 CDH17 IFITM1 CREM CD7 ZNF331 VPS37B POLR2A LEPROTL1 PABPC1 FAM177A1 ITGAE MGAT5 IRF2BP2 ISG15 AKAP5 HIC1 YPEL5 ITGA4 PLEKHA2 ADAMTS17 NR4A2 PDCD4 CD96 RGS1 SPTAN1 FYN SCUBE1 TSPYL2 SARAF B3GNT7 ZFP36L2 UBE2M SYTL3 JUND MKNK2 IRS2 PDE3B KIR2DL4 CTDP1 TLN1 GNAS SLC7A5 ASXL2 PPP1R16B

Column: cd-23-0857_table_s4_suppst4.xlsx-NK_B-contaminant
Genes (83): NIPSNAP3B SYK BLNK ENPP2 BANK1 MS4A7 MARCKS CEP170 B4GALT7 CD83 TELO2 PHACTR1 CD180 TRIM17 CDCA2 LY86 TM9SF4 HLA-DRA GPATCH1 VLDLR C1QB TMEM163 TLR10 CCDC163 ZPR1 FCGR2B RUBCNL FCRL2 RASSF6 IFNGR2 PLEKHG4 MILR1 POMT2 ZNF619 CD24 PPP1R13B AFMID MS4A1 PACSIN1 CDKL5 ANKRD33B RBM34 ALOX5 OSTM1 CR1 WDFY4 COBLL1 CD19 PALM2AKAP2 DAPP1 TCF4 CXCR5 CD22 TMEM52B TMEM143 RFTN1 WRN RIC3 SLC40A1 FEM1B RGS18 IFNLR1 CD79A HFE AFF3 TNFRSF13B FCRLA RAB39A HLA-DOA ARL11 ZNF226 TMEM91 SPIB MBOAT1 SPI1 HLA-DRB5 KIFBP TBC1D9 TTC16 BLK CD74 NXT2 CTSH

Column: cd-23-0857_table_s4_suppst4.xlsx-NK_B-pNK4_B_shared_cytotoxicity
Genes (100): GZMM GK5 PRSS23 AKR1C3 SPN KIR3DL2 RAP1B CX3CR1 METRNL LAIR2 GZMB S100A4 HLA-B AHNAK NFATC2 FCGR3A CALR SPON2 P2RY8 PRKCB BCL9L CST7 RAP2B ADGRG1 ZEB2 TMCC3 MYOM2 SLC15A4 TOB1 PXN PLAC8 GTF3C1 FAM53B ARL4C PTGDS IGF2R LPCAT1 VCL KLF3 SYTL1 C1orf21 TGFB1 ENC1 SUN2 LFNG DDIT4 RORA DSTN PLEK CHD1 BHLHE40 KIR3DL1 ADRB2 FCRL6 XBP1 FLNA CTBP2 TGFBR3 BPGM CALM1 S1PR5 SYNE1 PRF1 NKG7 CCND3 LITAF THEMIS2 TBX21 ITGAM ASCL2 TNFRSF1B MLC1 GZMH NFE2L2 CAPN2 S100A6 FGFBP2 LCP1 EMP3 KLF2 RASSF4 B2M AKNA NCR3 GNG2 CYBA ITGB2 RASA3 EFHD2 SYNE2 FGL2 SORL1 RAP1GAP2 C12orf75 KLRD1 IGFBP7 CERCAM MYL12A TTC38 SELPLG

Column: cd-23-0857_table_s4_suppst4.xlsx-NK_B-pNK5_B_shared_HSP
Genes (99): CGAS MORF4L2 CDC42EP3 DYNLL1 DNAJB1 ZC3HAV1 PTGES3 SUGT1 PRRG4 TCP1 GPBP1 HSPA4 NUDC HSP90AA1 MRPL18 ZFAND2A DNAJA1 ANKRD37 EIF5 SPR PPID TAF7 H2AZ1 DEDD2 DOK2 KRT19 TENT5A AHSA1 UBB NABP1 IER5L GFM2 SLC5A3 PGK1 CKS2 CCT3 NGRN LDHA NAA16 FXR1 HES1 CCT5 MT1X HSPA1B MOB3A MRPS6 GLA HSPA6 CLK1 HSPB1 KIR2DL3 UBC PCBD1 FTL H2AX ABHD3 DNAJB6 HIBCH USPL1 TNFSF14 SPRY2 CCT2 HSPA1A FKBP4 BAG3 PRTG HSPH1 FBXL14 DNAJB4 NEU1 HSPD1 PPP1R2 MT2A GNA15 SPATS2L MUC12 SOD1 DUSP1 JUN STIP1 TRIM26 HNRNPA2B1 CCT4 MAT2A DNAJA4 SPINDOC NKRF CCT6A CBR1 HSPE1 CCDC117 SLC30A1 HSP90AB1 ST13 CACYBP SERPINH1 HSPA8 LRIF1 CHORDC1

Column: cd-23-0857_table_s4_suppst4.xlsx-NK_B-pNK6_B_shared_histones
Genes (95): DIAPH3 CDON CENPE H2BC14 NCAPG HFE H3C3 RCCD1 HJURP ESCO2 H1-3 ASPM CENPF CCNA2 NDC80 FAM111B HMGB2 H2BC18 CDKN2C CDCA2 MYOF NUSAP1 H2BC17 TUBB KIF23 SKA3 UHRF1 UBE2T CENPN MELK TOP2A H4C3 MND1 CENPM CKS1B RRM2 KIF11 TYMS CENPW TK1 NEIL3 TROAP DHFR KIF18B TPX2 SGO1 PCLAF FZD7 APOM GTSE1 H2AC17 CKAP2L MTFR2 SPC25 SKA1 LOXL1 AURKB PRC1 DNAJC9 H3C2 H2AC4 DEPDC1B ZGRF1 H3C7 STMN1 UBE2C FOXM1 KIF4A H3C4 MKI67 FOXRED2 DTL CENPA NCAPH FBXO5 NR5A2 DDIAS ATAD2 H2AC8 H1-5 ANLN H4C4 RAD51AP1 ORC6 H2AC11 NEK2 MCM10 KANK1 MYBL2 CDK1 H3C10 CEP55 C21orf58 APOBEC3B ATP23

Column: cd-23-0857_table_s4_suppst4.xlsx-NK_B-contaminant_1
Genes (82): CDH7 SYNGR2 PKIG HPGDS IL33R PKDCC CYP26C1 RORC PHLDA1 FBLN7 IL26 P2RY14 CTLA4 RGS18 SOX21 LDLRAD3 CD28 MPDZ PLEKHG5 ENPP1 LST1 MGAT5B IFNGR2 PLN KIT IL6R DDO RTKN2 CCN1 CCDC188 SSTR2 SLAMF1 KCNC3 IL23R DNER PCDH9 ZC3H12D IL17RB TBC1D4 CHN1 TNFSF11 OPCML LCN10 CCR6 TSHZ2 TNFRSF4 CTNND2 GREB1 FNDC9 VDR IL13 CD276 AHR TMTC1 BACE2 CXCR6 CLEC7A TNS3 AQP3 TNFRSF25 IL4I1 BATF FOXP3 KCNN4 F5 SRPX IL1R1 KRT83 CCR4 CSF2RB ST6GALNAC3 TNFSF13B SPOCK2 TBX2 ICOS CD4 TOX2 IL2RA COL5A3 LTB CYP26A1 MCOLN3

Column: cd-23-0857_table_s4_suppst4.xlsx-NK_B-pNK8_B_shared_translation
Genes (97): CXCR4 RPL18A RPS9 RPS24 RPS23 FAU RPS12 RPL37 RPS13 RPL9 RPL5 NACA COX4I1 EEF1A1 RPLP2 RPL3 RPL32 RPL35 RPL34 RPS3A EEF1B2 RPS21 RPL17 RPL7 RPL30 RPL13 RPSA RPL27 RPL18 CD8B TOMM7 RACK1 IL7R RPL11 RPL29 RPS5 RPS25 RPL10A BTF3 SNRPD2 PFDN5 RPS3 SLC25A6 RPL4 RPL14 RPLP1 RPL12 RPS28 RPL15 RPS8 RPL26 DUSP2 EEF1G RPS27A RPS29 RPLP0 RPS2 UBA52 RPL10 RPS6 RPL28 MCUB RPL35A RPS15 RPL6 RPL22 RPS15A RPL13A RPS18 RPS4X RGCC RPL7A RPL36 RPL31 RPL8 RPS26 RPL21 RPS27 RPS16 RPL41 RPL27A RPL37A GPR183 RPS7 TPT1 RPL23A RPL38 RPS19 RPL24 RPL36A RPL19 NOP53 RPL39 RPS14 CD8A C12orf57 EEF1D

Column: cd-23-0857_table_s4_suppst4.xlsx-NK_B-pNK9_B_shared_activation_NKkB
Genes (90): UBALD2 TXNIP TNF NFKBID CCL3L1 MAFF MYC TSC22D3 H2AX DDX5 MAP3K8 PTGER2 EGR3 HSPA1B PMAIP1 XCL2 TRAF1 CCL4 KLF6 SDCBP FOSB EGR2 KLF10 NEU1 RSRP1 PIM1 GADD45B CRTAM CSRNP1 PTGER4 PPP1R15A NR4A1 TNFSF9 PTGDR BCL2A1 KDM6B IER3 SAT1 CCL3 UBE2S CCL4L2 FOS MCL1 PHLDA1 KLRD1 JUN TAGAP BGLAP CD83 IER2 KLF9 PNRC1 FASLG RASGEF1B ARL5B IFNG PRNP SERTAD1 NR4A2 CSF2 TNFAIP3 IRF8 PIM2 IER5 IVNS1ABP CD48 AREG CITED2 JUNB NFKBIA EGR1 ZFP36L1 BTG2 LTA TSSK3 CD69 ADGRE5 NR4A3 XCL1 H3-3B ZC3H12A ZFP36 FAM53C NFKBIZ SLA MYADM ICAM1 ATF3 DUSP1 TUBB4B

Column: cd-23-0857_table_s4_suppst4.xlsx-NK_B-contaminant_2
Genes (98): CAMK4 ATP5F1E CD81 RNF130 RPS29 CD63 ZNF683 TNFRSF18 CTSD ATP2A1 TMIGD2 CD247 NLRC3 CPNE7 NDFIP2 ITGAE PABPC1 TIMP2 IL2RB MYO1E MATK LAT2 APOC2 KLRC2 POLR2L LSP1 FES NUDT14 MIF GPR34 GPA33 PRKAR1B PLPP1 ITGA1 TYROBP KLHL23 TSPO TENT5C TST AFAP1L2 DMTN S100A13 MPG GZMA NCOR2 G3BP2 TCIRG1 FUCA1 GZMK IL32 CAPG TBXT KRT81 ADGRG3 SLC16A3 KRT86 FCER1G LDLRAD4 ARHGAP9 HOPX CTSA CD7 KIR2DL4 ROMO1 HCST PHYKPL CTSW CRACR2B KLRC1 CCR9 RCAN3 LAYN NAP1L4 DENND6B ACP5 LGALS3 ATP5ME IFITM10 SEC14L1 CD151 FNDC4 CCL5 CKLF SH2D1B CTNNB1 CCNJL GNLY DLL1 SERPINE2 CXXC5 B3GNT7 CSF1 AKAP5 SRGAP3 RPS19 ATP8B4 RGS16 ID3

Column: cd-23-0857_table_s4_suppst4.xlsx-NK_B-pNK11_B_shared
Genes (100): GSTP1 DCTPP1 LDHB CORO1A PFN1 RPL15 PPIB SNRPB ACTB SLC25A5 TPI1 ZWINT CDK4 DUT PPIA ATP5F1D EIF4A1 HMGN2 MIF TYMS RPS5 MCM6 TXN SUMO2 YBX1 COTL1 SRM ERH ABRACL RAC2 STMN1 SIVA1 CDT1 PTMA HMGN1 SH3BGRL3 PPDPF ACTG1 RBM3 ARPC3 GAPDH GZMA COXFA4 NHP2 RPLP0 RPLP1 SLC25A3 H3-3A CHCHD2 RPSA MYL6 ARPC2 RPL35 COX8A SET EIF5A MDH2 NPM1 SNRNP25 ATP5MG TMSB4X MCM2 ENO1 MCM5 RPL8 MZT2B CFL1 PAICS MACROH2A1 RHOA PSMD8 MCM3 RAN COX5A ACTR3 RANBP1 SLC25A39 PARK7 SERF2 NDUFA13 ARPC1B ATP5MC2 PKM MCM7 MCM4 ATP5MC3 GNG5 NME1 PPA1 PSME2 GINS2 ALYREF LSP1 NME2 CDK2AP2 E2F1 COX6A1 HELLS PRDX5 TALDO1

Column: cd-23-0857_table_s4_suppst4.xlsx-NK_B-pNK12_B_shared
Genes (79): SMIM11 HMGB3 KIF4A KIF11 SLC15A2 COTL1 ONECUT2 MNDA VANGL1 CHAC1 H2AZ2 TMSB10 MT1E LGALS1 CKAP5 KIF14 HMMR CKS1B ANLN PLK1 ANXA2 CEP128 CEP15 STMN1 ARL6IP1 FAM161A SHCBP1 NEK2 ASPM KIF18B GTSE1 ILDR1 CENPA SPAG5 TROAP BCL7A CDCA3 CDC20 MKI67 KIF23 BIRC5 PCBD2 UBE2C LRRFIP1 CEP55 H2AZ1 TPX2 OIP5 CDKN3 CENPF SCG5 HMGB2 ZNG1F PTTG1 MT1A CTXN2 PCLAF ZYG11A DEK PZP BAHCC1 LRRC56 HMGN2 CCNB2 H2AC14 CCNA2 ATP6V1G2 TOP2A MRPL23 CCNB1 AKR1C8 FOXM1 XRCC2 DLGAP5 L2HGDH ESPL1 HMGB1 H2AC12 ZWINT

Column: cd-23-0857_table_s4_suppst4.xlsx-NK_F1-pNK1_FU1_shared_activation_IFNg_NFkB
Genes (89): DUSP6 PRNP CIRBP NEU1 DUSP1 TSC22D2 HOOK2 MACROD2 NR4A3 NFKBIZ KLF9 BTG2 SPRY2 HSPA1B MAP3K8 FAM53C JUNB TNF ADRB2 GADD45G EGR3 PPP1R15A EGR1 UBE2S ERF KLF6 CSRNP1 MCL1 FOSB RSRP1 EGR2 ICAM1 RASD1 NFKBID PTGER2 HSPA2 RILPL2 NUAK2 PTGER4 GADD45B TNFSF9 XCL1 SERTAD1 PIM1 CCL4 SALL4 CD69 NLRP3 ADM TXNIP TSC22D3 RHOB CITED2 CCL4L2 NR4A2 IER5 PNRC1 ZFP36L1 NR4A1 GLUD1 CD48 SNAI1 INTS6 IVNS1ABP CCL3L1 IER2 PMAIP1 CCL3 AREG SDCBP ARL5B PHLDA1 JUN MYBL1 ID1 IFNG ID2 GLA PTGDR TUBB4B XCL2 FOS IER3 RASGEF1B NFKBIA TAGAP ATF3 CHMP1B DNAJB1
